Paper: PMC12727774
Gene lists read by software from the paper's tables and supplementary files (Rummagene). Names were converted to human gene symbols, whatever the organism studied; row order is not kept.

Column: 41467_2025_66704_MOESM1_ESM.pdf-11-ZNF384
Genes (33): AR FOXO6 XBP1 JUND TOX3 SMAD4 TAL1 POU3F1 MAML1 ARID4B GATA6 GFI1 FOXO1 MLX FOXO3 ID2 NR1D1 SOX2 RLF SCX MYCN ETS1 HSF4 MNT NR4A2 TP63 STOX1 ZBTB16 POU4F2 NCOA3 TCF7 TFAP2A MLXIP

Column: 41467_2025_66704_MOESM1_ESM.pdf-11-HNF1A
Genes (33): HSF2 HDAC9 NFKBIZ EOMES ZMYND8 HDAC4 RORB SHOX2 TBX18 MIXL1 THAP11 NKX3-1 ATF1 NEUROD1 FOXO6 GTF2IRD1 TBX21 HMGA2 MAFB HOXD3 NR1H4 EBF1 KLF17 THRB HIF3A SALL4 HOXA1 SOX7 NR4A3 PRDM16 PITX3 CEBPA HAND2

Column: 41467_2025_66704_MOESM1_ESM.pdf-14-C6C10_C9
Genes (9): SUPT20H C7 C5 C4A BBS9 C6 C2 C3 PLAC8

Column: 41467_2025_66704_MOESM1_ESM.pdf-15-Unnamed_0
Genes (8): C12orf57 C9 C3 C5 C7 C2 C6 C4A

Column: 41467_2025_66704_MOESM1_ESM.pdf-15-Unnamed_2
Genes (6): C4A C6 C2 C3 C12orf57 C5
